Paper: PMC5755921
Source: Rummagene, which extracts columns of genes from supplementary tables. Genes are given as human symbols even where the study used another organism, and not in the table's order.

Column: pone.0190860.s008.csv--Target
Caption: **S1 Table**  Cell survival and apoptosis panel.Quantitative PCR data from control and treated Raji cells at the indicated time points. Data were analyzed with Bio-Rad’s PrimePCR software.(CSV)  Click here for additional data file
Genes (379): GADD45A, DAXX, ITGAM, RAF1, TBP, CAV1, HSPA8, MAP3K5, XIAP, CRYAB, IER3, TCF7L2, MALT1, TNFRSF6B, SHH, CXCR2, EPO, GAS6, BCL2L2, TNFRSF1A, PRKCQ, SIVA1, HPRT1, TNFRSF25, ENDOG, APC, BAG3, SIRT1, HSPA4, PHLPP1, WNT7A, APAF1, NOL3, FADD, RXRA, FOXO3, MAPK7, TGFBR2, PRKCH, PDCD1, UBB, DNAJA3, BIRC2, MAPK3, CARD8, TRAF6, F3, IGF1, TGFB1, TP53INP1, TWIST1, VDR, LTBR, TNFRSF11B, IGFBP3, BAX, MADD, CTNNB1, GADD45G, STK4, MAP3K7, DAB2, TNFSF12, BAG1, BMX, ITCH, MDM2, GLI2, LMNA, ERN1, PLK3, ACVR1C, IL24, PIK3CB, ITGB2, CADM1, CASP8, HGF, IGFBP7, ATM, STK11, CASP7, XAF1, ID1, RUNX1, BIRC7, BTRC, TSPO, KAT5, KEAP1, GPI, PPM1D, NFKB1, PTPN11, BCL10, UBC, TP53BP2, SOS1, PPARD, RHOB, HDAC1, BCL2, MTOR, EDNRB, TRAF1, TICAM1, RAC1, BCR, CD4, PTEN, BIRC5, BTK, EGLN3, ECT2, GSN, BBC3, VDAC1, PDCD4, HK2, SRC, MLH1, TNFRSF18, CHEK2, JUNB, NGF, GATA6, ATF4, ERBB3, HTRA2, NCF1, YWHAQ, STAT1, BCL2A1, PYCARD, EP300, MAPK1, APP, HTATIP2, EIF2AK3, PPARG, NFKBIA, HSPA1A, IFI27, DAPK1, BAD, CDK1, MAP2K6, TNFSF10, YWHAH, ERBB4, HSPA5, IL1B, RHOA, PRKCD, SFRP2, SIAH1, NDUFA13, GADD45B, EPHA2, TRADD, CASP2, MCL1, TRAF3, BIRC3, WNT5A, MAP3K1, FGFR2, POMT1, IL6, CSNK2A1, FAS, CDH1, MAPK9, RPS6KA1, E2F3, E2F1, GPX1, MAPK8, PAK1, WWOX, SNCA, DDIT4, CYBA, SULF1, TNFRSF1B, TRIB3, BID, ARRB1, LCN2, AKT1, PRDX1, RIPK3, TNF, PRKCA, DLC1, TP53, IGFBP2, HRK, IRAK1, ROCK1, BCAP31, FGF2, CASP9, PIM1, GJA1, E2F4, RPS6KA3, SMAD3, CLU, PRKCI, RARA, F2RL1, IFI16, CASP10, CCN2, GZMB, CDK5, TFAP2A, AKT2, JAK2, CCN1, MAP2K5, FGFR3, DCC, E2F2, TP63, IL17A, LCK, FBXW7, ABL1, PTK2B, CASP4, BCL2L11, AIFM1, HRAS, FOXO1, SOX2, NLRP3, BOK, TGFBR1, TNFRSF12A, SSTR2, MYC, RIPK2, PMAIP1, NBN, CAT, PPP1R13L, RHOC, ZBTB16, CXCR4, CDKN2A, CASP1, MAP2K4, HMOX1, IRF3, TRAF5, GAPDH, ATF2, BIK, RB1, PTK2, PIK3CD, PRODH, DHCR24, EGLN1, TNFRSF10C, YWHAZ, IGFBP5, LEF1, LGALS1, YWHAG, FASLG, CD247, YWHAB, PRKDC, SQSTM1, AGTR1, WNT2, EGF, MDM4, SFRP1, CCR7, IL18, PAX2, PSMD10, CD14, CD44, PEA15, OSM, BNIP3, YWHAE, TNFAIP3, IFNB1, SOD2, HSP90AA1, BRCA1, SFN, HIPK2, VEGFA, TNFRSF10B, HDAC2, PRKCB, PRKD1, RPS6KB1, AHR, SSTR5, PERP, IL1A, PAWR, CYCS, VIM, PTPN6, KRT18, CDKN1A, CASP3, AIM2, PPP2R5C, CDKN1B, DDIT3, MEN1, HMGB1, JUND, SGK1, MAX, TNFRSF10D, CXCR3, STK3, TRAP1, S100A8, PIK3CA, TNFSF14, PRKCE, PTPA, NFKBIB, MAPK11, CSNK2B, MAP2K7, JUN, CYBB, CUL1, WNT1, TP73, CASP6, MAPK14, TNFRSF10A, SKP2, ING4, BCL2L1, RACK1, BARD1, HSPD1, NKX3-1, DIABLO, PIK3CG, HSP90AB1, TOP2A, PML, TMBIM6, AKT3, NGFR, BAK1, KLF4, SOD1, EIF2AK2, IFNG, CFLAR, RIPK1, KAT2B, PRKCZ, F2R, NR4A1, THBS1, IKBKE, IL10, S100A9, MELK, TRAF2, BCL3
